Source: Rummagene, which extracts columns of genes from supplementary tables. Genes are given as human symbols even where the study used another organism, and not in the table's order.

Genes (13): MMP13 TIMP3 TIMP4 MMP14 MMP15 MMP9 MMP8 TIMP1 MMP2 MMP12 MMP3 MMP7 MMP28
Column: v2.xml-Table_2-Unnamed_0

Paper: PMC5352584
